Source: Rummagene, which extracts columns of genes from supplementary tables. Genes are given as human symbols even where the study used another organism, and not in the table's order.

Genes (23): APOC4, BAX, CIB1, CPEB1, CSF1, GNPAT, KIT, MLH3, MMP3, PIN1, PYGO2, SCRG1, SH2B1, SIRT1, SPO11, SYT4, TBPL1, TFF3, TNFSF4, TSN, TYRP1, VAMP7, VDAC3
Column: 247TableS1.xlsx-Pilot_Study_1-Query_Term; 247TableS1.xlsx-Pilot_Study_1-Official_Gene_Symbol
Caption: Click here for additional data file

Genes (28): ACTL7B, ALPI, APOC4, CRISP2, GSG1, GSTM5, KLHDC3, LDHAL6B, MEA1, PGAM2, PHF7, PHKG2, PLAAT5, POLA1, RFC2, RFC4, RRM1, SFI1, SPA17, SPATA4, SPZ1, SYT4, TAF9, TCP1, TCP11, TFF3, UGT1A1, ZMYND10
Column: 247TableS1.xlsx-LDA_Predicted_Genes_Study_2-Query_Term; 247TableS1.xlsx-LDA_Predicted_Genes_Study_2-Official_Gene_Symbol
Caption: Click here for additional data file

Paper: PMC5217113
